Paper: PMC8048728
Source: Rummagene, which extracts columns of genes from supplementary tables. Genes are given as human symbols even where the study used another organism, and not in the table's order.

Column: aids-35-851-s007.xls-Sheet1-CB1_NEF_zsgreen1; aids-35-851-s007.xls-Sheet1-Unnamed_1
Caption: Supplemental Digital Content
Genes (533): PRG2, ADAP2, AFG2A, EPS8L1, HSPG2, FBXL17, ABTB3, SUGCT, NR5A2, SLC39A1, A2M, NHLRC4, CCNA1, EIF3CL, CRYBG1, FUT7, CA5B, TCAF2, MNMIP1, NEURL1B, ILK, THBD, PINLYP, DTX4, RAB6D, FLT3, OXTR, ARNT2, RNF212, OAS2, AFAP1L2, FPR1, PARD6A, KBTBD11, LUM, INPP5J, RPS6KA4, DPEP3, METTL27, SDK2, CSF2, UBXN10, ASB14, HSD17B14, NHERF2, CITED4, LRP11, NPIPB4, GAS2L1, NR4A2, GRIK5, XIRP1, CLEC5A, MOCOS, TOM1L2, RHPN1, BOLA2B, PORCN, COPZ2, CLDN23, ACOT1, SLC1A3, SACK1F, TFPI2, PPFIA3, POU5F2, HEXIM2, IFI27, ZCCHC24, BCAR1, USP31, OSBP2, GPR146, SLC35D2, MYLK, USP6, ZNF395, CHMP4B, PAIP2B, FAAH2, DPYSL4, ALYREF, PPP2R3B, SERHL2, FRMD5, RHBDF2, ANGPT2, RSKR, CCL4L2, ZEB1, N4BP2L1, CXCL10, HSD11B1L, IL18RAP, PLLP, ASAP2, SLC7A11, PEAR1, QRICH2, SH2D1A, FGFRL1, METRN, PTGER4, SH3GL3, RGS5, EPB41L3, ME1, CD38, TPSB2, CHI3L1, LGR6, CHN2, PRDM11, KLHL25, ITGB8, RRAD, COL23A1, LTF, MSC, RHOQ, KDM7A, ARHGEF37, CASP5, ACP3, RIC3, LILRB1, IFIT1, TSACC, C1orf116, EGR2, GPX3, IFIT3, ZDHHC23, AQP3, ZDHHC18, CCL3, UFSP1, MYO5C, GIMAP7, LYPD5, UNC5CL, NEXN, TBX6, APOE, IL12RB2, FAM241B, CCL8, CXCL1, GABARAPL1, GIMAP8, ZNF850, SLC2A11, HDAC11, MPO, CLEC9A, CEBPA, STX3, CACNA1F, RABGEF1, WNK3, SNPH, SLC16A9, SYCP3, C1R, WASF3, KLF5, CA11, CIMAP3, TMEM273, ZFPL1, H2AC20, OR2L13, CREB5, GLIS2, PNPLA3, SETD1A, ENPP5, DMTN, IL32, GLIPR1, SLC9A9, EID2, RASL11B, GALNT8, EFEMP2, RGL1, CPB1, ATP2A1, CIART, ZMYND10, GALNT12, LY6G5B, NKX3-1, CPM, RAB44, CFAP96, SOX13, ALDH1L2, DUSP15, P2RX5, TPRN, MDFI, DLG5, CD3D, ROM1, TNFSF4, C1orf54, FCRLA, CCL2, IL1R2, TP73, SPDYE2, CRYM, C5AR1, FLT1, C19orf73, ZFYVE28, CSMD1, MB21D2, DYNLT2B, CCDC157, CARNS1, ADAMTS9, TPSD1, WNT11, NPIPB2, SCN8A, C1QB, PLCH1, TMEM91, CCL4, SPAG1, IL1A, LFNG, ZNF775, EPHB3, SAMD13, OASL, DIABLO, PRELID3A, SMPD3, DPP10, CASP1, RNF150, PSD3, NPEPL1, OLFM2, PRR9, IGLL1, C3orf52, IL12A, ALOX15, SEMA3C, ZCCHC2, CXCL11, MATCAP2, SPATA1, COL1A2, UCHL1, TSPOAP1, ZFP37, TSKU, AK5, MEIS2, DUOX1, YJEFN3, BLNK, ATP9A, RAB20, CLTCL1, GPR84, GRAMD1B, LYPD3, RIMKLA, NOXRED1, CTH, ANKRD53, FGD4, CFAP119, C16orf86, CTSK, VIPR1, IRF6, CACHD1, HBB, GBP1, H4C8, AGRP, THAP9, RAB11FIP3, CACNA2D3, CDKN1C, PLEKHG4B, NPM2, SMARCD3, CNIH3, CHGB, EPHB2, IFI44L, MS4A14, MYL12BP2, TRIM71, BHLHE41, HECW2, DEGS2, H2BC15, COLQ, C2orf72, PCSK9, TAL2, HOOK1, RHAG, ZNF66, THBS1, B4GALNT1, MAPK11, LAMB1, PNCK, AQP10, RBM11, POLR2J3, DNM1, TNFSF15, KCNJ12, TFAP2E, CDC42BPB, SIGLEC6, FST, FNDC4, MDGA1, SELENOM, PLEKHA7, CARM1, EFCC1, GPR27, GPC1, FBLN2, KIF27, SLC29A4, TNIP3, AGPAT4, VWCE, TRIM61, LOXL2, PIGZ, KRT79, SGIP1, HOPX, CTSF, OR4D1, CD14, ZMAT5, HESX1, SLC14A1, TEAD3, MMP11, JHY, C1orf53, GPR63, GPR137C, PLA2G7, GYPA, ZBTB7B, L3MBTL4, ANGPTL4, APCDD1, CLCN2, OTUD1, CHMP4C, SH3BP5, DRD2, ULBP1, LOC102724594, MNDA, CDKL4, EFCAB12, MTURN, SCRIB, HEPH, KCNIP4, NHSL2, PGLYRP4, LRRC37A2, LRTM3, MUC1, ASB9, CKM, TMEM117, TTC28, GTF2IRD2B, UBASH3A, LCN2, GPRC5C, RAG1, SLC22A23, APOC1, CACNA2D4, CTHRC1, TNNI2, CAPN14, CTSG, PCSK4, IKZF4, TIGD4, N4BP3, SHROOM1, CCL3L1, NRIP2, TBXA2R, ZNF699, NAIP, NT5E, CD6, CATSPER1, HES6, CXCL8, SPNS2, CDK11B, ZNF492, DOCK4, MAGEE1, KIF6, CACNB2, LSR, PREX2, CRHBP, ZFTA, GNG4, C1QTNF3, NPPC, RWDD2A, HNRNPUL2, GNAL, SLC35D3, RASGEF1C, ADAMDEC1, KIFC2, TNFSF8, FOSB, CR1, DGKH, WDTC1, C10orf143, CYP27A1, HSD17B1, ADAMTS13, TPSG1, S100A5, DNAH11, RAPGEF4, RASGRF1, BCL2, EHF, DDX47, CXCL5, LAMP3, GADD45B, TENT5B, GEM, KCNK17, COL6A3, SERPINE1, SUV39H1, SLC6A19, ARL4D, LRTOMT, TSLP, AK1, RNF157, ZNF793, FN1, CCDC121, PANX2, SGMS2, KRT19, SIRT4, RRAGB, AIFM3, SRCAP, CDR2, BBS12, JMJD7-PLA2G4B, LPAR4, GDPD5, IFFO2, TNK1, LAYN, ID1, ARHGAP44, PLK2, FBXO27, OTUD7B, SCN3A, LDB2, WFS1, GTF2IRD2, ECM2, ETS1, CAMK2B, RANBP17, CDH23, ZNF527, FOXO4, TMEM26, LRP2BP, NOSTRIN, TSC22D3, IGFBP4, VCAM1, FAM228B, AREG, TLCD4, MYL9, CLEC4D, MYRIP, OR2B11, LIPT1, DBNDD2, ANKRD22, SNX12, AGBL3, MRPL23, ZNF175, FADS3, DZIP1L, ASIC4, PIF1, PDGFRL, CEACAM1, ZBTB3, SLAMF7, IRGM, TRIM7

Column: aids-35-851-s007.xls-Sheet1-CB2_NEF_zsgreen1; aids-35-851-s007.xls-Sheet1-Unnamed_9
Caption: Supplemental Digital Content
Genes (602): WIZ, CD180, COXFA4L3, TXNDC5, PDE4D, BCL2L11, CYBB, TMEM176A, IFI27, C20orf203, SNPH, RRP36, COL23A1, CCL2, ADHFE1, STRN4, H1-0, RNF169, CLNK, TGFA, IGLL1, ANGPTL4, FCGR1A, C3, LYPD6, ACOX2, JCAD, NAGLU, SLC7A11, ARAP3, KIF9, ADAMTS9, CXCL11, SYNM, HS3ST3B1, LOC102724594, TMEM187, DYNLT2B, SAMHD1, SMARCD2, FOXJ1, SIK3, GYPA, CCR1, FGL2, ZFP30, AQP9, PET117, SCN1B, S100B, ABCA1, SCART1, H3C6, BTBD8, NPY, HLA-DQB2, MYH3, STK33, ANO8, ARL17B, MX2, DSC2, EBF4, MORN4, PPP1R3B, LFNG, FANCE, HOXA1, LGMN, CEBPA, MAML2, LILRB1, TRPM2, MT3, HESX1, EPHB2, LASP1NB, TSACC, SLC1A3, ZNF417, MFSD12, ATP10A, ACP3, LRRC14, TPM2, HERC5, TRIM36, NAF1, IFI44, TNFSF15, RNASE2, STC2, GBP1, ZCCHC3, OSBP2, CEBPB, SIRT4, SLC7A8, NECAB1, CASK, KIF27, HRH1, SGSH, TNIP3, CACTIN, RUNDC3B, RAB20, SYNGAP1, GPR84, SULF2, ULBP1, RTN1, C1QB, CMTM4, CEP126, CTSV, YTHDF1, RASAL1, LPAR3, AKAP5, C1QTNF3, FNDC4, LRRC37A3, TCEAL5, KIRREL1, MRAP2, FXR2, RYR3, TMSB15B, LRATD2, MTCL1, LOXL2, NAIP, CXCL5, RAB7B, ZNF385D, DORIP1, SLAMF9, C11orf65, RAB39B, DSE, BOLA2B, RHD, NECAB3, MBNL2, ZNF19, SLAIN1, MAP2, ZNF805, MX1, ABTB3, SPINK2, KLHL3, TNFSF12, VCAM1, TLE5, GPR160, DNM3, KLC2, RNASE6, LSR, SIPA1L2, PGLYRP4, PREX1, MXD4, FAIM2, WNK3, OR4D1, ISG15, PLCE1, CIMAP1B, TMEM250, PARM1, ZNF780A, HOXA5, PAQR3, ITGA10, SLC45A4, SPATA6L, DDIT3, ACRV1, JMY, TSPAN33, TMEFF2, RALGPS1, BBC3, TFEB, EEIG2, CDK20, GABRE, SPIRE2, LAMP3, ANKRD53, GPR82, SNX25, CD1C, PODXL, MCMDC2, IFITM3, PRKACA, SLC30A4, DUSP15, SCN2A, SLC7A3, FBF1, CAMK2B, IFI35, ABHD17C, TAP2, SLAMF7, UBE2H, HINT2, NOTUM, LPAR1, CMIP, ST14, ABI3, HEG1, HOXB6, AFAP1L2, NOTCH4, SLC66A2, CRYBG1, FITM2, KIF26B, ABHD17A, ZNF391, HSPA1A, BMPR1A, ZNF787, APCDD1, UST, HNRNPD, PLAC8, IL12RB1, STK24, CFAP20DC, TBC1D30, FRMD6, CLEC10A, MN1, TSC22D3, SLC25A35, H2AC6, S100A9, OLFM2, DSEL, MS4A6A, KIAA1671, ATOSA, ADA2, NUP62CL, ZNF446, HHIP, SRC, H1-3, FZD7, SDS, FLT3, GBA2, NPIPA7, KCNA3, MPO, CXCL14, NLRC4, FURIN, DGAT1, SPSB2, KMT2B, ACY3, NPTX2, NSMF, CNNM3, EMILIN2, SCN8A, OR2B11, TEX15, H2BC3, PTPRK, ADAM19, NPIPB2, MBLAC1, PRSS36, FGD2, FIZ1, PSTK, TIFAB, MPEG1, DHPS, MOCOS, XIRP1, FAM161B, P2RY6, IL13RA1, MKNK2, ARHGAP6, CFAP44, ZNF740, SLC31A2, SIGLEC7, APOLD1, IGSF10, ATF3, FRS3, SLC3A2, TUBE1, MARK2, HSD17B6, LRRC7, ETV1, CCR6, TGFBI, HOPX, ARHGAP24, MPP7, MOB1B, DOCK4, SLC6A19, UCHL1, ODAD4, PSAT1, IL5RA, NAALADL1, GPRIN1, DUS1L, PDE7A, B4GALNT1, ZKSCAN7, BTBD19, TXNIP, IDUA, STON1, ALDH1L2, FAM89B, PRR7, NR4A1, AUTS2, SPATS2L, MNDA, USP13, CXCL10, SRCAP, S100A8, AUH, ADM2, H2AC20, CCR5, IDO1, IL12A, H2BC17, HBEGF, RPS6KA6, LRRC2, TRIM71, EFCAB12, STYK1, CALB2, FERMT1, BICC1, ARMCX4, IFIT1, IL1R1, EXOC3L2, FNDC10, SCML4, NOX3, USP2, KDM6B, PANX2, SIGLEC1, PTPRU, ZNF316, FZD1, AGFG2, CCDC141, CSTA, OAS3, ZNF793, TLR5, MCOLN2, PRKAR2B, OAS1, PRKG1, RGCC, ATP6V1E2, ABCB10, SLCO5A1, PALM, GALNT12, PCSK9, TGFB1, CEBPD, SSC5D, NR5A2, CCZ1, FGD4, SESN2, CORO2A, EPHX2, CD72, COL5A2, PLCL2, EGR3, NRGN, BACH2, LRRC63, LYZ, SOS2, NEDD9, APOC1, FRMD4A, CFTR, GET4, RPP25, EYS, PTPRJ, PNPLA3, GPR171, RTP4, INAFM2, EPHA4, PDE8B, ZNF221, SBNO2, IRF6, ZMYND19, PRAM1, ALOX5, UBE2S, MAFF, GCSAM, TRAPPC10, KLHL33, CCL3, MOK, LGALS3BP, STBD1, TLR10, JPH4, ZNF775, NPLOC4, PERP, ENPP1, EIF3B, LY9, CDKN1B, ZMYND12, NOCT, DDIT4, TNFRSF9, NETO2, CASP5, ANK1, ASNS, CDAN1, FMO1, CASP1, SGIP1, EGR1, CLN3, TNFSF13B, BLNK, CCDC191, TYW2, ENKD1, NPM2, CCDC71, CD2, FGD5, ACVR1B, MLF1, CHST2, PEG3, SERPINE1, ATG101, CCL4, TIGD4, GATA3, CD1E, C17orf113, UFSP1, MDK, CD1A, KCTD12, ZNF425, SEMA3A, DISP2, ISG20, FBXL8, CACHD1, OASL, PLPP7, TUBA8, HAMP, HFE, PBX2, BHLHE41, MGAM, WRNIP1, PDE3A, TDRD12, CD207, IFIT2, CTSH, NBPF9, FEV, KCNJ12, ZSWIM6, ZNF366, CREB5, OAS2, PAIP2B, H3C8, MCC, ANKEF1, H2BC13, TLR2, SCRG1, LRTM3, RBM47, MRC1, TWNK, SLC39A1, NFIL3, TMEM79, PPM1N, TMEM170B, ADAM21, IFI44L, KAZN, ZNF777, ARHGAP26, MAP3K21, MAP3K5, SLC24A4, S100A12, CDC42EP1, CARM1, ERN1, LURAP1, MTMR7, ESRRA, CEACAM4, PCNX3, SPTBN4, KMT2D, RIGI, KMO, ENDOG, HSPA1B, SPIB, PDPK1, IFIT3, SECTM1, NELFB, ARRDC3, RGL1, CBARP, ANKRD22, PLA2G7, TRPC5OS, GNGT2, HNMT, ZC3H7B, BCR, TESK1, LTB4R2, GPR183, TASL, LY86, ASAP3, CHAC1, NCF2, GNAI2, OLFM1, POLR2J2, CDKN1C, KLHL27, NLGN3, HES4, CABYR, GPR55, B3GNT8, PCK2, BTBD2, ANKRD9, CCL8, SHISA4, IGSF6, PSMB9, CCL22, PPIC, LRP4, H1-4, MYL12BP2, ALG9, ZKSCAN8, DUOX1, TIAM2, MARS2, MIXL1, ACVR1C

Column: aids-35-851-s007.xls-Sheet1-DEgene_in_CB1_and_CB2
Caption: Supplemental Digital Content
Genes (112): UFSP1, CXCL11, PNPLA3, SNPH, ZNF793, MPO, CRYBG1, CCL4, SLC1A3, DOCK4, ABTB3, IFIT3, KCNJ12, ALDH1L2, CCL2, B4GALNT1, PAIP2B, SLC7A11, HESX1, SERPINE1, TRIM71, MOCOS, WNK3, SLC39A1, MNDA, VCAM1, IFIT1, OR4D1, IFI27, SLAMF7, CEBPA, BLNK, PCSK9, CASP1, NPIPB2, PGLYRP4, OSBP2, TSC22D3, SGIP1, C1QTNF3, IRF6, ANGPTL4, COL23A1, TNFSF15, IL12A, OR2B11, DUOX1, LSR, LRTM3, ANKRD53, EPHB2, PLA2G7, CARM1, LOXL2, NR5A2, GPR84, SIRT4, TIGD4, SCN8A, DYNLT2B, GYPA, LOC102724594, ULBP1, IFI44L, OASL, KIF27, CASP5, H2AC20, ADAMTS9, CDKN1C, LFNG, SRCAP, LAMP3, APCDD1, NPM2, RAB20, FLT3, TSACC, CREB5, BOLA2B, CXCL10, MYL12BP2, GALNT12, NAIP, CCL3, SLC6A19, BHLHE41, UCHL1, DUSP15, OLFM2, AFAP1L2, OAS2, XIRP1, HOPX, EFCAB12, CACHD1, LILRB1, IGLL1, C1QB, ACP3, FNDC4, GBP1, FGD4, TNIP3, APOC1, RGL1, ZNF775, ANKRD22, CXCL5, CAMK2B, CCL8, PANX2
